Source: Rummagene, which extracts columns of genes from supplementary tables. Genes are given as human symbols even where the study used another organism, and not in the table's order.

Genes (23): ACTB, AURKA, AURKB, BAX, BIRC5, BRSK2, CDC20, CDC25A, CEBPB, COX7B, DDIT3, ERN1, LDHA, MELK, NDUFA1, NDUFAB1, NDUFS6, NME1, PLK1, PTTG1, SPAG5, TIMM10, VHL
Column: ADVS-11-2405963-s001.pdf-6-ATF3

Paper: PMC11481256
